Source: Rummagene, which extracts columns of genes from supplementary tables. Genes are given as human symbols even where the study used another organism, and not in the table's order.

Genes (39): PCYOX1 C4BPB C9 PTGDS APOF CSF1R AFM F9 HBB C3 APOL1 C1QC THBS4 PROCR C5 LGALS3BP IGLL5 F12 IGF1 APOH MASP2 VWF APOA2 CPN1 APOA1 SELL FCN3 ORM2 DCD C8A CFH IGFALS IGF2 HABP2 LDHB B2M CFD LBP TTR
Column: 2238-0019-trends-47-e20240820.nxml-Table_2-Gene_names

Paper: PMC12904327
